Source: Rummagene, which extracts columns of genes from supplementary tables. Genes are given as human symbols even where the study used another organism, and not in the table's order.

Genes (31): ACTR5, DCLK2, FUS, HNRNPA2B1, HNRNPD, HNRNPL, HNRNPLL, IQGAP1, MDM4, PTBP1, PTBP2, RBM39, RPL3, RPS3, SF1, SFPQ, SNRNP70, SNRPB, SRSF1, SRSF10, SRSF11, SRSF3, SRSF4, SRSF6, SRSF7, SRSF8, SRSF9, TIA1, TRA2A, TRA2B, U2AF1
Column: lqag145_supplemental_file.pdf-6-Gene_name

Genes (6): NCSTN, NFAT5, PSPC1, RAB5IF, RIC8B, U2SURP
Column: lqag145_supplemental_file.pdf-7-Gene_name

Paper: PMC13816601
